Gene lists read by software from the paper's tables and supplementary files (Rummagene). Names were converted to human gene symbols, whatever the organism studied; row order is not kept.

Genes (14): SST, TAC1, NELL1, MGMT, ESR1, AKAP12, CDKN2A, TIMP3, EYA4, CDH1, APC, RPRM, CDH13, DAPK1
Column: v1.xml-Table_1-Gene

Genes (22): ECRG4, RASSF1, RPRM, DAB2, CADM1, DAPK1, CDKN2A, FHIT, CDH13, TAC1, CDKN2B, GNG7, SST, MGMT, VHL, APC, NELL1, TMEFF2, UCHL1, SCGB3A1, MLH1, CDH1
Column: v1.xml-Table_2-Gene

Paper: PMC3395756
